Source: Rummagene, which extracts columns of genes from supplementary tables. Genes are given as human symbols even where the study used another organism, and not in the table's order.

Genes (408): COPS2, SLC16A8, LOC122526780, TSPYL2, PTHLH, ZNF544, AHNAK2, VCP, NLRC3, ZBTB45, ABCB9, FGD1, GAD2, B3GAT1, TIGD3, TUBA8, RNPS1, SMIM10L2A, C8orf48, CBX6, NCAM2, CCDC87, NLGN4X, PSMD12, ZNF821, ANO5, TIMM29, USP22, RAI2, ATP6V1G1, DGKE, MAPK3, KCNH6, VSIG10L, CHRNA7, BIN3, MYO5B, PNOC, WIF1, CYB561, CBX8, GDI1, VAMP2, STXBP1, VAPB, CACNA1B, SNTG1, RASD2, ARG2, FGF14, GRIN1, RRAD, SLC35G1, IPO7, ST3GAL1, RBP4, PCDH20, EYA1, CBARP, SLK, BTBD2, FAM241B, MTHFD1, PITRM1, JAG2, KCNJ14, TCEAL1, DNAL4, BICD1, UBE2O, AMDHD1, SCAI, RRM1, RHEBL1, CLMP, LSM14B, RIMS2, C2CD2L, CRTC1, TXNRD1, CYGB, TYW2, SYT12, NRCAM, KLK10, SF3B2, LCTL, FASTKD5, PFKP, LIN7B, CABP7, TUBGCP5, MINDY3, ZNF839, ATRNL1, ZNF774, DNAAF9, SMG8, SMARCD1, MEGF8, RS1, ZNF74, SGSH, CSNK1G2, FKBP1A, AP3M1, EIF2AK4, SIAE, ENOX1, DGAT2, GPRASP2, FBXO27, RABGAP1, MYPOP, CDK5R1, LRRC37B, DEDD2, ABCC8, ABRAXAS2, KICS2, PRMT1, RPS6KA4, ZNF154, ZSCAN18, B9D2, WDR74, CCDC47, CCDC62, ATP6V1B2, PIP5K1C, SLC35F4, SP6, HDAC5, DOC2B, ANKRD52, PNMA6A, STX1B, GTPBP3, TIMM50, WDR44, SYTL2, SPC24, BCAT1, ADAMTS8, NGB, TMEM250, CACNG5, INCENP, ST8SIA1, FERRY3, RNF20, RYR1, TLK2, CENPN, SLC8A3, PPP1R9B, N4BP1, GSG1, PKNOX1, IRGQ, ANKRD24, LRRC56, CAMKK2, FRMPD4, THUMPD1, STK26, USP7, KLHL22, IGFBP1, ARHGEF17, CD276, TMEM63C, NPTN, GPR68, ZNF33B, GABRB3, GCNT1, VPS18, GPI, DIP2C, NEUROD2, SLC35B4, YARS2, BMS1, PUS1, ANKRD54, PAK3, KRT81, TMED3, CCDC88C, HSDL1, ZNF33A, SCARF2, XRCC1, ANKLE2, PRSS8, NOL4, CNTN1, NEDD4L, PGAP4, DNM1, MMP24OS, NDRG4, FOXH1, CDC50B, PPM1H, KLHDC2, SNPH, HS3ST2, WASHC2C, RBM11, DPYSL2, AARS1, PALM, SLC37A1, LYSMD4, DMWD, CDH24, TLNRD1, PRKCG, ACLY, SHANK2, RAD51, NEFL, UNC5D, ZNF317, LRTM2, IGFBPL1, AJM1, CNTNAP2, YWHAH, TM9SF3, KLK5, BAIAP3, KCNH3, KPNA3, ZNF681, AKAP11, MLST8, FAM171A2, USB1, CKS2, CA4, CDT1, PITPNM2, AREL1, RCN1, UBE2L3, PLEKHD1, AMN1, MAPK8, MAL2, SRSF6, TIAM1, NUAK1, IQSEC3, TBKBP1, CANT1, GPRASP1, ATP2A2, INHBE, KLF16, MAGED2, SV2B, TEF, YPEL1, KHDRBS3, KCNC1, SPTY2D1, AKAIN1, EIF3A, MED6, HCN4, TMX3, SMIM17, MAP7D2, PPP2R2D, SEC14L4, RTL1, NR2E3, FANCA, STMN3, GGT7, NUP50, ZNF398, CDH8, ATP23, PSD, CTIF, DDA1, MBOAT7, FXYD2, SLC9A5, SLITRK5, NAPB, NAPA, CADM1, R3HDM4, PPTC7, PARP11, PPP1R1A, MARS1, USP20, ZNF267, CHAF1B, INSL3, ZC2HC1A, CDC6, SEMA3A, P4HA3, INSYN2A, STK24, ZNG1C, DET1, ADAMTS10, TMEM179, RHOV, TUBB8, CSNK1G1, ACVR1B, NPTX1, RPTOR, FGF9, SEZ6, CEP170B, CEP126, SIK2, ELOVL3, FAABTP, RANGRF, HUNK, EFNB2, HK1, IFFO1, ALG1, GLT1D1, ASGR1, FBXL14, CENPV, ACP2, GNG10, SHROOM2, SLC17A7, CEP41, AKAP8, EPOP, SEC61A2, PNMA6F, BLTP3B, ARMCX2, CACNG4, CHRM4, PLA2G15, CDH13, ME3, BMAL1, FGF13, TMEM65, DDX6, SLC9A7, LHB, SLC12A6, ZNF540, RPRML, UNC13C, KCND2, ADRA2A, ATP1A3, AP3D1, COMMD3, PI15, AGTPBP1, ATP6V0E2, SLC66A2, EPB41L4B, KIRREL2, VSTM2B, ELK1, EXOSC1, CYP2A7, PPP2R1A, L1CAM, TMSB15A, FGF17, ELMOD1, RIOX1, DNAJC25, ALDH1B1, FEN1, ADSL, MANSC1, EPN3, TEDC2, TSPOAP1, NYNRIN, C2CD4C, CYRIB, CNNM1, DCTN5, EFR3A, BRSK1, SLC25A42, STT3A, TRIB3, ORC6, ZNHIT2, DUT, TDRD9
Column: elife-70779-fig8-data2.xlsx-Raw_enrichment_results-Unnamed_64
Caption: of the adjusted p-value of each term. See also Figure 8—source data 1 and **Figure 8—source data 2**  Enrichment results of the genes in the consensus module (colored ‘turquoise’)

Genes (403): EID3, SPTLC1, DESI1, CBFA2T3, SEC16A, CDC123, ENTPD6, TMEM191C, MISP, FDXACB1, LRFN3, MEIOC, OPCML, CDH8, MED6, UNC13B, NOVA2, FAM174B, MEX3B, PPM1F, ASGR1, MAP2K4, CERS3, C2CD5, ATRN, DLEU7, ZNF630, KRTAP5-7, BTBD10, PSMD7, GTPBP3, ATP2B3, PIP5K1B, KRT8, MRPL10, KIF5A, UGCG, INSYN1, DNM1L, PHLDB3, GH1, ICAM5, LRP12, UNKL, SACS, ACTN1, PGM2L1, MATK, MMS19, ERC1, NRSN2, TUBA1B, EIF3L, GNG10, BEAN1, TNFRSF11A, FAM135B, MSC, DCX, GRK2, PNMA2, SULT2B1, HEY1, PDHA1, SLC35G1, YPEL2, SLC12A6, HNRNPL, IRGQ, USP11, MTRFR, KCNN1, GPR107, ASIC2, NRGN, UBL4A, TMEM191B, FRAT1, GRAMD1B, PIANP, LARP4B, MXRA7, ZNF839, SRXN1, PKP2, IQSEC3, SIM2, CBARP, TTC9, DACT1, SMARCA4, CDKL5, AHNAK2, ASB16, SEPTIN6, GFRA1, BRF2, ZNF544, SCN2B, PGP, PRMT1, MMP21, GSS, CCDC91, AAGAB, XYLT2, KRT17, RHOT1, AMBRA1, AKAP5, POLE, CBX7, IGLON5, SH2D3C, HDIP1, ANKRD26, ZNF671, HUS1, USP31, HRH3, ZNF668, AKAP1, HUNK, MIP, NAALAD2, STRBP, ALG12, MARS1, ZNG1F, CACNG8, PITRM1, LRRC61, ASB7, MSL3, LDAF1, MTMR4, DAPK1, GNS, NECAB2, TBC1D24, MINAR1, DMTN, RNF20, CORO2B, HINFP, DCT, CSRNP2, CEP170B, AFF2, FBXW5, STOML1, RNF41, NOP56, TMEM179, CCN3, SENP8, RAD51AP1, FLCN, PIN1, CACNG4, STXBP6, BAIAP2, GFRA2, TUBB3, MBD1, BORCS5, DPYSL4, MEST, SHC2, PNMA1, ZNF503, U2AF1, SVIP, EGR3, ZNF48, OPRK1, WNK3, UBQLN2, RTN3, RET, RANGRF, MGAT5B, TAMALIN, COPS2, SUGP2, VPS18, UNC45A, FGD1, LMNTD2, CCNF, C19orf12, SCYL1, JAG2, ESRRB, DOK6, CPT1C, SLC26A11, LIAT1, CNOT4, RBFOX1, LSM14B, MAGEL2, HYLS1, CACNA1C, ST13, MYO5B, TIMM50, PNPLA8, SLC7A8, CYGB, BAIAP2L2, SLC8A3, RAB6A, PSMC4, BORCS8, FBXO16, GALK2, GIT1, SELENOV, MAPKAP1, ZNF777, VTI1A, MYPOP, TRIM72, CBX4, SPINT2, KPNB1, SPAG4, AHSA1, NALF1, FOXRED2, LRTM2, PPP1R16A, ANKRD13D, TCP11L1, MAPK1, CTR9, SLC7A4, ADCY9, CIC, MIS18A, GPRIN2, CCDC47, FSD1, INCENP, PTPN3, BTBD6, RNF139, IGSF22, CCDC88C, LGMN, SLC9A6, MAPRE2, YBX2, CBLN1, RIMBP2, DPY19L2, CELF1, SLC35F2, MESP2, VPS35, RAB3D, ME3, CUX2, TM7SF3, PIK3R2, ING3, BMS1, HS6ST2, GPRASP2, WNT11, ACOT4, STMN4, PRKCB, GOT1, PTF1A, PRPF40B, PI4KA, CBX8, ALDH1A2, KCNMB4, SGCZ, CAPN1, TRHDE, GRIN2B, ZNF549, ERCC6, HAPSTR1, SMPX, FAM241B, ZNF615, CS, LYPD5, NOVA1, ATP1A3, DKC1, CNTNAP3, ACE, CCND2, ZCCHC3, PRUNE2, ACTR1A, C19orf73, SLC35E4, EFNB2, GBF1, NLRP2, SLC16A7, GOLGA2, APPBP2, TANC2, PPTC7, GSTO2, CDK17, CCDC157, PRPS2, GOT2, TRAF3, ZFAT, MSL1, PLEKHA1, CALML3, NPTN, PITPNM2, SHROOM2, SEMA3D, ARSG, EPS15L1, ZNF726, DACH1, CUL1, PLK5, GPRASP1, BTBD2, GJD2, DNAJC5, PNPO, SERP2, TG, USP51, ZMYND11, LINGO3, TOX2, TM9SF2, NPTXR, CPAP, BIRC2, RNF208, NOS2, SERGEF, ZNF610, SLC37A4, STK35, AP3D1, RBFA, PDCD2L, TMEM200C, RFPL2, FHIP1B, STMN2, MTHFD1, GNPTAB, CES4A, C1QL3, VCPKMT, KDM2B, ZNF541, TLL2, CHP1, PACS1, GPRASP3, GRIN3A, NRIP1, KCNC1, TMEM268, FZD3, PIP4K2B, GRIK5, ASAP1, FXYD6, PRICKLE1, GABRA5, COX11, LRRC36, IL34, LZTS3, ZCCHC18, COL13A1, IL11, DISP2, SCN4A, PRMT7, GNA11, NRXN2, ZNF385C, PIF1, ENOX1, INTS5, EBF3, PDXK, PRDM4, LENG9, ADAD2
Column: elife-70779-fig8-data2.xlsx-Raw_enrichment_results-Unnamed_65
Caption: of the adjusted p-value of each term. See also Figure 8—source data 1 and **Figure 8—source data 2**  Enrichment results of the genes in the consensus module (colored ‘turquoise’)

Genes (399): RYR1, SLC25A45, AP2A1, ZNF658, PPME1, CAMK1D, PNCK, CACNG5, DLG4, ZNF780A, RHOF, EID2B, SERPIND1, FTSJ1, JAG2, PPFIA3, SS18L1, NDUFA9, LPCAT4, CORO7, LBHD2, TRIM32, RET, MBTPS1, PABIR1, NLK, PAFAH1B3, RAI1, H4C16, FZD3, CYB561, SLC35E4, KRT18, SYN1, RAB3A, SKA1, ARHGDIA, RASSF7, HS6ST3, NDEL1, LRRC37A3, CA10, HSD11B2, MZT1, MTPN, ATF7IP2, KCNK15, FRMPD4, GLG1, SPC24, RAPGEFL1, WNT16, ZNF528, JMJD6, HAS1, CLCN7, CBX6, TMEM184B, NELL1, FGF13, POLD3, CHAC1, CHUK, ZFR2, GABRB3, BAIAP2L2, RBM12, DIPK1B, PROSER3, ZSCAN1, DENND1A, RAB27B, TRAF3, GNRH2, MEAK7, GVQW3, ZFTA, GID8, GNG7, ST6GALNAC6, IARS1, EFR3A, RNPS1, SSTR2, DDX10, MLX, TTC9, TEDC1, HLCS, RASGRP2, PKNOX2, MGAT3, TSHZ3, C10orf88, ADISSP, RASGEF1A, CRYM, UBE2L3, TMLHE, KCNK9, OGDHL, DGCR2, ARMC6, KCNC2, COPB1, CYP2C8, ZFPM2, KICS2, AP1S2, ICAM5, KCNH6, LASP1, TMEM132E, TUSC3, TMEM25, HYOU1, WSCD2, C11orf68, CACNA1C, RTF1, MTRFR, UBR7, TBC1D24, ATP6V0C, FRAT2, KHDRBS3, DNAAF9, G6PD, RNF26, GRIK5, ANKRD2, TOM1, CDH8, ECPAS, ZNF222, ANKRD16, BRAP, VPS13A, RGS9, MASTL, CBX4, MAN1B1, CS, ZNF181, LYPD5, DPYSL2, MBTPS2, PPP1R3E, GPRASP2, PARP6, LIG4, TMEM243, SLC38A8, PGAM5, IRF2BPL, NCS1, FKBP4, ATL1, SORCS3, C19orf12, PDCD7, UPF3B, PRSS8, MEGF8, METTL15, FBXL19, CACNG2, NUDT14, CYP1A1, PITPNM1, FZR1, PSD, PNPO, MBOAT7, GPX2, ZNF280B, GABRG3, THNSL1, PYDC1, MIS18A, MAP1S, KNSTRN, HEATR3, SPRYD4, KBTBD4, JSRP1, ATP8A2, ALKBH1, ARHGAP44, URB1, CDH7, MMP17, WNT5B, PDGFD, KCTD2, DDX25, GLOD4, TRIB3, TRIM35, MED21, ARSG, VPS26B, ZNF574, BEAN1, METTL22, FBXO27, GTPBP3, CHORDC1, SMPD3, COPG2, RCCD1, EIF4G2, KLC2, CERS3, EARS2, SLC33A2, CPAP, CPEB1, AKR1E2, TPD52, WASHC5, CMTM4, SCN3B, UBE2W, CDK20, OSBP2, RRP1B, HACD1, CUX2, CPT1C, GPRASP3, SLC9A5, SYNE4, PVALEF, PPP5C, ZNF575, TNFRSF13C, ADAM12, TRPC5, SQLE, ZNF584, ZNF689, SHANK3, DHX40, NEURL4, NT5DC3, AZU1, ADAM21, ADNP2, ZNF410, YARS2, PCCA, NPM2, CDKN1B, CACNG3, SPMIP5, UBE2Z, SLC35E1, ARNT2, TRIP11, BEX1, PPP2R2D, ST3GAL1, HEY1, ZSWIM9, ACLY, TBC1D30, STRN3, ORC6, HTR2A, ZBTB25, RACGAP1, NRXN3, NOPCHAP1, PTPRA, CYSRT1, MAST3, CALB2, DBF4B, GATD3, STK32C, LDHC, SERGEF, ZNF774, AIFM2, AR, ZNF786, ATXN7L3, MAP3K9, PIP4K2C, GPC3, ATP6V1H, ARHGAP28, NOG, USP51, MIP, TINCR, ARK2N, TM9SF3, HCN2, KIF21A, ERICH6B, SYNDIG1L, ECSIT, FDX2, UBE2S, ATG13, SLC17A7, SFXN2, DAAM1, SP6, C11orf71, TM2D3, PBX3, SLC4A8, LRRN3, SPRED1, USP25, ZSCAN18, TRHDE, NETO1, HCCS, SBNO1, NUDT18, SH3KBP1, RORA, WDR37, RNASEH2B, DTWD1, SMC2, RADX, RHBDL3, SPATS2, ZNF512B, RUSC2, INTS5, SGSH, ANKRD13D, MMP24, DIP2C, REXO1, KCNMA1, COL13A1, RNF121, ZC3H7B, TRUB2, PPM1H, TBC1D31, MFSD11, APAF1, SPHK2, GLS2, DCLRE1A, APC2, NAALAD2, GPR162, SCRT2, ZNF746, TMTC1, EXTL3, GALNT16, PUS7L, CBLN1, LBHD1, TLK2, NPTX1, PKD1L1, GRIN3A, UGCG, GP6, MAP3K10, SYT15, PPM1E, RHOBTB2, ASH2L, SUSD1, PDHA1, PYGB, TK1, TMPRSS9, CPNE7, CORO6, PPM1F, C15orf61, NR4A1, SCN4B, CSTF3, KIF5A, GALK2, NOVA2, SYT5, UBQLN2, KRAS, CCKBR, PNMA3, CEP170B, ZNF28, DEF8, ISLR2
Column: elife-70779-fig8-data2.xlsx-Raw_enrichment_results-Unnamed_66
Caption: of the adjusted p-value of each term. See also Figure 8—source data 1 and **Figure 8—source data 2**  Enrichment results of the genes in the consensus module (colored ‘turquoise’)

Genes (400): LMO7, HMCN2, PDE4C, XRCC1, NALF2, CYB561, PVALB, MAPK8IP3, PARG, UBFD1, ARHGEF9, LRRC14, SORCS1, TLE4, LINGO3, TIMM50, CDKN2D, PIP5KL1, HNRNPL, MAP3K9, DENND5B, KIAA0513, CALCA, VSTM5, XPOT, DPY19L2, ARCN1, SIK2, CNNM2, ZNF468, PDE4A, TMEM117, IMPA1, ZXDB, ACVR1B, KAT7, FRMD3, FKBP4, HSDL1, CHP1, SMIM45, USP2, SLC27A2, PRR15L, KCNH2, ST3GAL1, C12orf75, RETREG3, HDIP1, SUSD1, CFAP119, LMTK3, CPLX3, CMTM4, TEF, RASGRP1, SPIN1, INSYN2A, NIN, PIP4K2C, KCNC2, ZNF28, FAM135B, KCNA4, TOM1L2, CELF6, OXGR1, EEF2K, YPEL1, PIP5K1C, ABAT, CHRDL2, GID8, TUBB4B, HPX, RALGPS1, DNASE1L1, FAM161B, RABL6, ANKRD27, ESRRB, ZBTB7A, TOMM34, RASD2, PRR19, ZFAT, FBXL14, TMEM65, MCF2, PDXK, ASB2, SLC25A42, POLRMT, PPP1CA, SPINDOC, PLCXD1, MYH10, INIP, GABPB1, ASB7, LBHD1, CCDC3, ANKRD16, LHX2, GPRASP3, GRIA4, CACNG5, HECTD4, ARHGDIG, AP1G2, FAM3C, LRRC37B, EIF5, FAM180B, TOX3, C11orf68, STMN4, FBXL15, TVP23A, ZSCAN22, HTR2C, WASHC5, ARMC7, IRS2, SEL1L, CHRM2, NUDT14, LMAN1L, P3H3, TIMP2, ZNF239, RCCD1, MAP1S, KRT86, TM7SF3, GNG10, TLN2, DUSP4, ADAM11, LRRC36, RASGEF1A, PRMT1, PLXNA4, SGSH, BEX1, CSNK2A1, CKAP5, BAHD1, MAP7D2, OSBP2, RAB12, ANO5, RUNDC3B, GRIN1, WDR37, SPRYD4, DNAJA3, PDE2A, FLRT2, WNK2, ALKBH6, MMD, SFRP5, SYNJ1, BCR, RHNO1, SKOR1, WIF1, FNDC3A, TLL2, UBOX5, SAFB, PORCN, CDC25B, MED16, RSPO4, PHF20, GFRA1, UQCC1, MED6, CNIH2, HACD3, PLXDC1, ZNF473, TRIM37, CA11, URB1, CA4, ARK2C, NLGN2, RSPO2, UBQLN2, ARHGDIA, KCNJ4, MAFG, CDON, SMARCD1, MIEF1, SLIT1, BRSK1, GNG7, PIK3R2, CHMP7, ABCA3, RAB37, AMN, CWF19L1, ARHGEF7, MEIOC, KCNH3, DYRK1A, ANKLE2, COG1, MC4R, TRIB1, MAP4K2, DOCK4, ZNG1E, RRAD, ULK1, PLK5, GNAZ, SLC26A11, C17orf75, ATP8A2, PFKP, MGAT5B, SCN4A, CHORDC1, ATP6V0C, KRABD3, PWWP2B, TMEM97, CSNK1G2, PKP2, INTS6, SPATA2L, TANGO6, CACNG4, NCAM2, ZNF385C, XKR4, NEDD4L, BRINP1, SART3, SAMD10, HSP90B1, THOP1, WIPF2, SCN2B, ATP6V0D1, ARVCF, PTGR3, ACY3, CPT1C, RAB18, AKAP1, RAB15, SPRY3, CEMIP, LRRC20, NLRP2, APBA1, PPP1R12C, ZNF324B, AP2A1, BLTP3B, LIG3, STAR, CHGA, PRSS36, ARHGEF25, TMX3, CHRNA4, SLC22A17, EIF1AX, DCAF4, LARP4B, ZNF222, ZNF286A, ABCD2, ZNF584, PSMC4, GLCE, DEAF1, ZNF526, PGS1, SNAP29, RNF128, TSHZ3, MBTPS1, MBD2, MED26, LDHC, TESK1, NIPA2, TPX2, EIF1AD, ZNF69, PDPK1, PNMA8A, ZNF628, SMC2, FGF17, DPAGT1, ZKSCAN2, PTGES3, GPR158, DDX55, JKAMP, PRR14L, PLEKHD1, TMEM255A, CACNG7, MRM3, OSBPL8, SPRYD3, PGM2L1, ZNF425, AIRE, BCL7A, RADX, ZNF615, PTK2B, GJD2, WASF3, PDK3, AP4S1, OAT, PRC1, CYP1A1, RPGRIP1L, FAM234B, DNAL4, SIAE, CNFN, SPTY2D1, GABRA5, MICU3, ZNF223, ZNF574, CA7, EXTL3, FBH1, TPD52, ELK1, FGF14, RPTOR, CADM1, ITPKA, MSL3, GALNT8, PTPN20, ZFP1, FBXO3, AKAP5, CAPN5, STT3A, BTBD6, DPYSL4, TTC9B, NIPSNAP3B, ZNF668, GALNT18, GLS2, EXOSC1, RAB3D, PDZD4, CBX7, TDRD12, LRFN3, ZNF30, RUSF1, TCEAL1, PABIR2, RBBP7, PHYHIP, TMEM70, IKBKG, PNMA6A, ZNG1F, POLR3A, VWC2, CACNB2, ACE, ZNF821, ZDHHC22, SBNO1, SLC27A4, APBA2, TRAPPC9, PIP5K1B, AP3B2, HSPA12A, BMAL2, YBX2, H2AJ, GLB1L3, MAP3K10, BSCL2
Column: elife-70779-fig8-data2.xlsx-Raw_enrichment_results-Unnamed_67
Caption: of the adjusted p-value of each term. See also Figure 8—source data 1 and **Figure 8—source data 2**  Enrichment results of the genes in the consensus module (colored ‘turquoise’)

Genes (401): CPEB1, CES4A, ZNF467, BAIAP2, PDE1B, CTIF, INPP5A, TRIM35, ATP6V0A1, CCDC106, CAPN1, CPLX3, SYT1, GAL3ST3, RAB14, TUBG1, P2RX6, WASHC2C, EIF2S1, FBH1, POLR3E, JPH1, FRMD3, GABRG3, REPS2, SULT2B1, XPNPEP1, TRMT61A, HSPA12A, GSE1, FBXL19, BICD1, RTL9, XRRA1, TSPAN9, HSDL1, ENTPD4, RTN4RL2, PATE2, G6PD, FGF22, HOMER2, CACNB1, PANK2, CELF2, CRIP2, CDC50B, CLIP3, ASMTL, ZNF235, PSMD7, PFKP, SDR16C5, BSCL2, SRP54, MAPK1, DUSP4, PRIM1, PITRM1, ZNF57, CCDC92, SUGT1, GLE1, PIK3R2, TNFRSF11A, YPEL2, AP1G2, NRGN, CORO1C, FOXD4, FDXACB1, PNMA1, THY1, CDIP1, FASN, GPR83, TCEAL1, ZFAT, DNAJC5, KCNJ6, ACOT8, CDK8, ADAM11, ASS1, TSPAN7, DTX1, EFTUD2, RAD51D, DMTN, DGKI, BORCS8, CARM1, DOK6, RNF139, GSR, MAMDC2, ZG16B, GLB1L2, MICU1, AMER1, KCNMB4, TSPOAP1, PRSS36, ENTREP2, NETO2, BAG4, ADSL, VPS18, ARHGDIG, RAP2A, ITGA3, WAC, LRRC4B, POLD3, USP10, ZNF845, OTUB2, ZNF398, NR4A1, PAK1, TM9SF4, GPATCH1, FAM120A, CRK, CBX7, FAAP24, GID4, DLG3, GDPD1, OPTN, GABPB1, TM9SF3, L1CAM, MPHOSPH8, ARHGEF7, AJM1, POU6F1, SPRED1, SYT15B, NELL2, APPBP2, LOC102724594, TK1, NIPSNAP3B, AP2A1, IMPA1, MEGF8, ARHGEF17, CAPRIN1, TMEM59L, PTGES3, FANCF, CHP2, RNF208, ZNF239, ALKBH6, WDR74, LONP1, GNAO1, ZNG1E, CALM1, WASHC2A, RPUSD4, KICS2, ARIH1, ZFAND1, KIF21A, BSPRY, FRAT1, TBC1D25, RDH13, FEZF1, GAL, CHRNA2, NDRG3, BCR, TMEM74B, KISS1R, FLRT2, RTF1, JPH4, KCNK9, TIMP2, ABHD12B, SPOCK2, STK32C, UGCG, FOXRED2, KCTD17, CPT1C, EID2B, ZDHHC2, MARCHF9, KCNH6, SLC25A25, GPR85, B4GAT1, WBP11, GATD3, STXBP1, IRGQ, PRPS1, DKC1, PRPF40B, CFAP410, TMEM74, LYPD5, INIP, ACP2, ATP2B3, PPP6R1, FIGNL1, APP, RGS9, POLR2A, NSMF, KHDRBS3, CES3, IFNAR1, RIC8B, MAP3K10, KLHL13, SHC3, THAP11, LRTM2, TDRD12, SLC26A11, LBHD2, TTC9B, BTBD6, FTO, KLHL42, DBNDD1, ZNF468, ZNF575, SLC25A40, DESI1, REX1BD, GAD2, USP47, SSBP4, ARFIP2, FRMPD4, CACUL1, KRT81, AASDHPPT, SMIM10L2A, CBX6, ZCCHC18, CA7, GPR12, RHOT1, CYRIB, TMEM63C, TJP3, CCDC177, NFE2L1, KCNG2, ECSIT, LILRB5, RPAP1, TTC9, FADS6, RGS6, GNG7, KCNA1, ATF5, DEPDC5, PDZD7, GNB3, ZFY, PGAP6, TCP10L, SEPTIN3, IRF2BPL, PUS1, GRIA3, NKX1-2, TRIM72, CDADC1, FAHD1, LRRC36, KRT222, TTC36, IGSF22, ZNF324B, PRR14L, FANCA, LTK, ADORA2A, KRABD5, RBM12, HAS3, DEDD2, ZXDB, NDN, EIF1AX, CANT1, HS3ST4, UBQLN1, ANKRD24, PIWIL2, NALF2, TSGA10IP, GLT8D2, CNKSR2, CDKN2D, TAL2, WDR37, CHAMP1, AP3D1, SYNGR1, FUT1, BMAL2, ACE, FAM110A, GRIN2B, SCAI, ZNF630, INSC, JPT1, PANX1, B3GNT4, USP2, ATG9B, SPTB, PTPRE, WIF1, C10orf95, ZNF223, COQ6, TBC1D10C, LDOC1, CCNF, BBS4, NDFIP2, GPR176, REXO1, MMS19, GRP, DMXL2, APBA1, GBA2, MTCL1, GOLGA7B, IL11, ZNF658, ZBTB45, MAFG, EXOC4, OSBPL8, FBXO27, SLC45A4, DNAJC28, TPM1, FASTKD5, INSM2, KCNQ2, CACNG4, INA, EPS8L2, VPS33B, DACT3, ZNF132, LRRK2, UBR7, ZPR1, DGKE, UPK2, ITFG2, TANGO2, USP7, GLS2, PLD3, TRIB1, ULK3, NPTX1, MARK2, TEX30, THOP1, PSMD11, HSD11B2, RCN1, ACTR6, RNASEH2B, RAB9B, ZWILCH, DHPS, RCVRN, SKIDA1, AP5S1, SYNE4, EIF5AL1, CALM3, CDYL2, ARSG, SIN3B, CENPV, RMI2, SLC35G6, FAM174B
Column: elife-70779-fig8-data2.xlsx-Raw_enrichment_results-Unnamed_68
Caption: of the adjusted p-value of each term. See also Figure 8—source data 1 and **Figure 8—source data 2**  Enrichment results of the genes in the consensus module (colored ‘turquoise’)

Genes (403): PKNOX2, ATP6V0D1, YIPF2, CACNA1C, SNURF, EIF5, PHF20, ST6GALNAC6, TUBG2, RCOR2, TMEM8B, CA4, LIN52, AHSA1, SMARCA2, HS3ST2, TMEM25, PALM, TSPOAP1, CLIP3, RALYL, TIMM10B, RPP25, NUDT18, NRSN2, ANKRD2, FIGNL2, TRAPPC2, EBF3, IFNAR1, EEF1A2, EIF1AD, NUDCD1, TSNARE1, AKR1E2, RILP, WDR13, EIF2AK4, CANT1, B4GALNT1, ZNF473, GPI, DDX24, TAC3, RGS6, GATD1, COL2A1, PGS1, SMG8, CA12, ABRAXAS2, JPH4, C19orf12, SYT5, DCAF4, LYSMD4, NEFM, INSM2, SBK1, GALC, DACT3, SLC9A5, SLC29A2, HYLS1, SFXN3, EPN1, SLC37A4, DLG3, DDRGK1, PDZD8, GART, LINGO3, SV2B, CDH7, PLBD2, KLHL33, CES5A, ITFG1, STX1B, LYPD5, KLHL34, PTGES2, FRAT2, C16orf95, VPS39, ZC3HAV1L, BRMS1L, TPBGL, WASHC2C, CHAC1, SNPH, GDI1, B3GAT1, SYNGR1, PRKCG, LZTS3, ZNF512B, KLF9, MCU, TCF20, USP12, LIN7A, KLHL42, TIGD3, ZFP37, AMER1, CHRDL2, ZNF628, SLC68A1, SUMO3, HAPSTR1, ANKRD26, TTC7B, PAK3, MEAK7, CACNG4, PDE1B, NOPCHAP1, EFR3A, CCNP, ZNF233, ATP6V0E2, DNM1L, TSLIG3B, PPP1R1A, BCAS3, ATF5, PVR, RFPL2, BTBD1, KPNA3, ULK3, CFAP410, PRMT8, LIG4, PRDM15, FBXW9, ZDHHC22, PCDH8, CHTF8, KRT17, ELL, MEIOB, DMXL2, GALNT9, N4BP1, NOTUM, TIMM50, CELF2, FXYD6, HSPA5, CABIN1, PTHLH, NPTX1, C19orf73, PVALB, SIPA1L3, CNFN, TAL2, SVIP, TRHDE, PVALEF, CNNM1, FRAT1, MTHFD1, CSTF2T, XPOT, MATK, DDC, ZNF777, FGF13, UNC119, STK24, DRG2, TTC9B, RAI2, LEO1, ZNF248, FOXP2, RAD23B, USP25, SNN, PDCD11, KCNH6, KIF23, WBP11, SLC39A14, SAMD14, KLF16, ZNF287, TBCEL, MAPK8, SLITRK4, FAM135B, USP5, ABCD2, STAC2, SRPRA, CKS2, UBXN8, PRNP, SHD, COG1, SMNDC1, GAS7, CRTC1, CNTN1, ZSWIM3, SLC66A2, RTN4R, POLR2E, TRAPPC9, FAIM2, PDHX, GRK5, ZNF235, DENR, ZNF267, IRGQ, DKK3, LTBP4, UBE2L3, RTN3, DYM, CHRNA7, NRIP2, CSNK1D, TEDC1, TSC22D3, UNC79, GPATCH1, RPH3AL, ZCCHC3, MCHR1, EFTUD2, GNG3, FXR2, IKBKG, AMFR, SLC9A7, ADAMTS5, PTK2B, DSN1, GLG1, ZNF658, ENTREP2, CRIP2, SLC35B4, ZCCHC18, RHBDL3, IL13RA2, CBLN2, ZNF845, DHX40, CCDC106, FAM219B, SLC2A13, EFNB3, EDC4, SMIM18, YEATS4, CADPS2, MAN1B1, KCNJ11, TM6SF1, TEX29, RERG, CYP27B1, TBC1D24, ABTB3, PANK2, RRAD, GLYR1, ZNF382, ZFAND1, PENK, RAB3A, PNCK, ABHD8, CYRIB, YPEL4, ZNF526, ZNF169, ZNF280B, COASY, ZNF410, MAMDC2, CES4A, DDX54, ITPKA, AP2A1, PFKP, COMMD3, PWWP3B, PGAP6, PTPN5, SQLE, GPHN, FAM168A, PWWP2B, MLLT1, KIF3B, CACNG1, TRIM9, MGAT3, PTGES3, PYDC1, SPRYD3, PNPLA7, ZNF69, STRN4, HSD11B2, ZCCHC12, VPS37A, SPIRE2, CBX7, PPIP5K1, HS3ST4, ACBD4, SPHK2, PSPC1, SESN3, KIAA0513, CYSRT1, NLE1, PITRM1, KLK5, AQP11, BAIAP2, GPR83, BRCC3, BCO2, KCTD2, ZNF618, ZNF556, UPF2, DBF4, TMEM229B, ALG11, KHDRBS3, CDK5, DAB2IP, SMARCA1, RPAP1, LENG9, GPRIN2, CBX8, HCN4, CARMIL3, PIGQ, GUCY1A2, DDHD2, BAG5, CDK5R1, FKBP1A, ADGRA1, SGSM1, ZNF77, KCNA5, THY1, RNF152, DNAJC28, PHLDB3, TMPRSS6, ZNG1C, LCTL, MADD, TCP11L1, ANXA11, AGAP4, RAB40C, SCARB1, GDAP1, UBE2Z, NHS, HSPA14, CNKSR2, GIT2, ARMC7, WASF3, RALBP1, ARSL, GNPTAB, SLC8A3, PSMC4, UBQLN1, TRIM72, CITED1, SDR9C7, TNFRSF13C, CCDC25, INIP, GALR2, SPTAN1, SLITRK1, FLYWCH1, TESMIN, PACS1, FAAP24, NECAB2, CCDC47, RMI1, PRDM12
Column: elife-70779-fig8-data2.xlsx-Raw_enrichment_results-Unnamed_69
Caption: of the adjusted p-value of each term. See also Figure 8—source data 1 and **Figure 8—source data 2**  Enrichment results of the genes in the consensus module (colored ‘turquoise’)

Genes (402): NXPH4, INPP5F, LRRK2, ECD, SLC35A2, AGAP2, YPEL1, ZNF473, ADPRHL1, PTPRO, CHODL, DCAF11, SLC16A2, GOT1, SLC37A1, RAB37, ASPHD2, ACTR3C, DKK1, RRP7A, ANO1, ENO2, RITA1, FKRP, GRK3, PHOSPHO1, AGAP3, ARCN1, PGBDF, ARHGDIA, SLC45A4, OTUB2, EIF3A, IQSEC3, NLRP2, PPP1R1A, MAP3K10, NAPG, SYN1, RAB39B, ZNF57, DKC1, ANAPC7, STS, TM6SF1, PI15, SUGP2, PIWIL4, SLC12A6, SSTR1, TRMT61A, RAB40C, TLE5, LRRC49, SC5D, CDH7, GCAT, MARCHF9, LRRC4B, PDZD4, SLC25A14, USP31, SYNGR3, RNF24, ZNF875, ZDHHC13, RASGRP1, SUGT1, DISP2, RASD2, MIEF1, CA13, C14orf132, CERS3, PPME1, GH1, GRM8, LETM2, ATXN7L3B, FRAT2, TMEM266, TG, LYSMD2, SLC25A17, CDHR1, RACGAP1, SKA3, HS6ST3, DNMT3B, TCERG1L, CCDC144A, MARK2, PPM1H, PIP5KL1, KIF12, SNX32, RPP25, TOMM40, UTP23, PHYHIP, UBL4A, KCNN4, TRPC5, XRRA1, DBP, FKBP4, PITPNM2, ZBTB25, TUBB4B, ZNG1C, CNOT4, ZNF628, FAM222B, GRB10, PRPSAP1, ST8SIA2, BRSK1, TLK2, LDOC1, ADISSP, OR13J1, AACS, AGAP4, GNAZ, METTL2A, NETO1, CD27, SPRING1, PPP1R9B, KLC2, IRS2, FMNL1, TTC7B, ZNF746, PLEKHA5, OTUB1, MYADM, ATF7IP2, LIPG, NPAS1, SCARF2, DDRGK1, MGAT3, OTUD5, ZNF529, SFXN2, EPB41L1, TSHZ3, CHRNA2, DPF1, DOK6, ABITRAM, TRPM2, PPP1R13B, NMT1, FAM135B, PIP4P1, DHRS2, ABCC8, PPFIA2, AKR1C1, EXOSC2, KLK10, MLX, DNAJC28, ZNF222, ADORA2A, ZNF229, CALHM1, GSR, SCN4B, ZNF582, CHD3, CBLN1, FOXRED1, ZER1, TXNDC16, PITRM1, PHLDB3, ZNF106, GPRIN2, EIF2S1, MNT, AMFR, CBX4, NIP7, TLE6, GART, NRG1, CTSA, CCDC47, GSG1L, PCCA, WASHC5, KCNMB4, BSPRY, PHKB, CCAR2, CDC123, TIMP2, GALR2, RMI1, KCTD14, PGAP3, NRXN3, LRRC4C, FAM117A, RBFOX3, HAP1, KNDC1, MTMR7, SYT15, SHBG, SCO1, RNF157, SSTR3, NIPA2, RTL9, STT3A, CEND1, ADGRB1, SIRPB1, DIRAS2, ERCC6, MASTL, CTCF, CLTRN, POLE, LIN52, RBFA, DNM1, SAMD10, DCAF4, ZFYVE1, B9D2, ZW10, MBTPS2, TBC1D8B, KLHL34, CCDC91, RRP12, SLC5A3, YARS2, CHP1, DNAJC9, ADAM22, TTC9C, NOP56, TOM1, BPNT2, ZFAND5, OLFM4, ASAP1, CST6, PDCD2L, SLC25A41, PIP5K1B, NMT2, GPATCH1, NEFL, TCF25, ZNRF1, MAPKAP1, NAB2, DUSP5, GARIN5A, BLCAP, MAPK6, C17orf75, SDR9C7, ZNF25, NAGPA, ZC4H2, LIAT1, AGTPBP1, ACSL4, STK35, GSK3A, TRIB3, MBOAT7, CLEC2L, ZSCAN2, MMP21, ADAM21, CLTC, SCARB1, VLDLR, KIAA0513, IDS, TXNDC11, KREMEN2, NPAS4, C12orf75, TMEM117, CCND2, KLHL13, SULT1A2, ASIC2, ZNF668, SLC23A2, TRIM69, GRIK4, SCML2, PRDM4, KAZALD1, FOXK2, PLD3, PTGES3L, ADARB1, PYDC1, KIAA1549L, HYOU1, EEF2, RAD23B, KCNK9, TNPO2, TRPC6, MORN4, REX1BD, RASL11A, ERCC6L2, SCAF1, SPTBN4, RHBDL1, FSD1, DDX25, CHRNA7, GTPBP3, AZU1, GRIN1, HERC1, PTF1A, RNF41, NT5DC3, CACNG1, LRRC36, EID2B, ACVR1B, TIMM29, PLPPR3, CLP1, DHPS, UPF2, ZNF215, PFKM, TIAM1, CBARP, LHX6, NONO, RUSF1, FBXO31, PTRH2, RAC3, ATP6V0D1, RPS6KA5, NKRF, ATP6V0C, NPTN, INPP5A, FAM180B, SPATA7, SNX16, GNG7, ELP3, MYG1, LRP3, VPS39, FSCN2, CARMIL2, AKR1E2, RNASEH2B, ALKBH5, ESRP2, BAIAP2, ZMYM3, KLHL35, RAI2, SLC38A8, BMAL1, IGHMBP2, AREL1, MET, ENTREP2, CCDC34, NUP93, SYNGR1, PTHLH, PDE4C, ZMYND19, ZNF575, JPT1, C15orf61, RNF43, BRMS1L, GNS, CCDC106, ALKBH8, TP53TG3D, CSNK1G2, RHNO1, ACTN1, STMN3
Column: elife-70779-fig8-data2.xlsx-Raw_enrichment_results-Unnamed_70
Caption: of the adjusted p-value of each term. See also Figure 8—source data 1 and **Figure 8—source data 2**  Enrichment results of the genes in the consensus module (colored ‘turquoise’)

Genes (407): SPRY3, CDC25B, PPP4R4, TMEM229B, APC2, AS3MT, PPP2R1A, SHROOM2, MAPK6, ESYT1, RBFOX2, COL27A1, DAPK1, KCNN4, SPINT2, TEX29, MEIS3, TANC2, TACC2, GOLGA2, SESN3, TDP1, ANO5, HSP90B1, SBK1, SEC23A, AZU1, CCNDBP1, GSKIP, C9orf40, ANKRD52, ACYP1, VPS35, CACNG7, SCRT2, RAP2A, PLBD2, CHPF2, GPN3, EFNB3, R3HDM2, ADAM12, PDPK1, NNAT, LNX2, SPOP, CBX8, FBXW9, FADS6, PAK3, CMAS, INTS6, P4HA3, CBX4, NEU3, CCSER2, UBE2D1, NSMCE3, AKR1E2, GNE, RNFT2, UBASH3B, TP53TG3D, SMARCD1, NPAS1, EARS2, SPTLC1, GPR176, PPP1R37, TSNARE1, MTRFR, CHAF1B, KRABD3, SYT15, ZNF213, FAM171A1, TRIB1, SYT15B, WWP1, KRABD5, AP2A2, PKMYT1, MMS19, MPND, SLC2A11, ALG1, CNIH2, CARMIL3, WDR24, TCEA2, CITED1, RABGAP1, CD276, METTL1, KCNC1, TUBGCP5, CAMK1D, JPH3, NELL1, NELL2, ABITRAM, FOXRED2, CCDC106, ADPRM, PNOC, HPS4, RPS6KA5, SSTR1, SND1, TBC1D13, DGAT2, ZSCAN2, SSBP4, SLC12A6, G6PD, DUOX2, CRB3, KRTAP5-7, FLRT2, SUMO3, ST3GAL1, FBXL14, RAD21, EFR3A, SYT3, SYNDIG1L, C11orf71, ADSL, SCAMP5, TDRD9, DUSP26, TSC22D3, NEXMIF, METTL15, ZNF875, RTL5, PVALEF, KCNH6, MRPS16, NAB2, CDS2, UBE2O, SLC12A5, PBX3, ASPHD2, CNTN1, KLK10, GGNBP2, TTC36, UBXN8, TMEM245, PRMT1, ZFP28, PDGFRL, TMEM62, TAMALIN, KLHL1, ITFG2, NXPH4, TMED6, GRK5, DNAJC9, MAFG, PCBP3, HUNK, ZNF223, GALR3, FMNL1, MYO5B, BIN3, ARSG, MBTPS1, TPCN2, TMEM59L, GGA3, FLOT2, HIF1AN, FBXO3, GPR137C, DLGAP4, HYLS1, API5, STIP1, RNF157, ZC3H7A, MTPN, DNAJC5, CNMD, LTBP4, ADRA1D, PTCHD1, CARMIL2, KITLG, CCR10, XYLT2, CYGB, N4BP1, FAM110B, KCNC2, MTMR4, PI4K2A, PLD6, KCNAB3, CSNK1G1, SYT5, KISS1R, SLN, CIAPIN1, MIEF2, GPRIN2, ARHGDIA, TLE6, FARSA, AKR1C2, NOP56, PTPRA, STEAP1, CALML3, TLE5, ACLY, RBP5, TMTC1, SRXN1, CA13, MC1R, BAG5, VPS11, PPP2R2D, TUB, RPUSD4, TBC1D30, DNAJB7, BTBD10, ZDHHC5, BTRC, CDK5R1, TSPAN9, RAB18, GALNT16, CELF5, PEAK1, TMEM132E, SCN4A, INSYN1, NECAB3, ACOT4, LRRC55, ADNP2, CORO1C, CCDC88C, AR, HS6ST2, ZNF618, ECSIT, CACNG5, PELI3, ANKRD27, RTTN, BRI3BP, ZNF574, DOP1B, THAP10, PARG, PIP5K1B, KIRREL3, CD99L2, MED6, DIRAS1, DUS1L, LRRC61, BCL2L10, TRPC5, ZNF280B, USP35, TEX30, FGF9, TM2D3, LRRC57, ARMC6, TMEM185A, NCAM2, ZNF575, PACSIN2, ZBTB7A, RUNDC1, ASB8, ZNF540, CD226, MSL1, SLC25A25, RANGAP1, SLC7A1, RRP12, PTRH2, TSGA10IP, KCNK9, PLPP7, MAGEL2, CAPZA2, IPO4, SEPTIN6, ESRP2, GAS6, TMEM132D, MGAT3, LILRB5, RAB3D, GRIPAP1, ZFP1, ZNF33A, DNASE1L1, SIRPA, ZNF628, PNMA2, DDX6, MAP3K14, PLEKHA5, CLPTM1, PRICKLE1, AKAP5, KLHL22, PLA2G15, ARC, RNF208, PANK2, NUDT21, PROSER3, RMI2, PGAM5, GPI, ASIC1, RIOX1, STEEP1, PLEKHA2, CEP126, VPS53, NEURL1, KCNA1, RAP1GAP2, HSD11B2, GAL3ST3, WDR4, TTLL12, ITPKA, FAABTP, SULT1A1, BAHD1, NSMF, TBCD, ZNF592, PIWIL2, KAT7, AP3D1, STMN2, KDM7A, TMEM266, TUBGCP2, TRIM72, SLC6A15, RBM20, CDKL5, RBBP7, KNDC1, SEC61A2, TOX3, VSTM2A, CACNA1B, AGTPBP1, SGSH, RCOR2, ZNF367, WDR74, XPOT, NUMBL, TRAPPC9, RHBDL1, SLC16A8, CIC, ZNF222, PKP2, GSE1, UNC13A, FUT1, NTHL1, CBX5, CA4, SUPT16H, LRRC4B, PARD6A, SLC1A1, ELK1, CEP76, CCDC25, ATP23, NUAK1, PABIR1, TMEM132C, TBCEL, GART, BRCC3, ZNF667, GALR1, PGRMC1, VAMP1, THNSL1, TTC9B, PSMC4
Column: elife-70779-fig8-data2.xlsx-Raw_enrichment_results-Unnamed_71
Caption: of the adjusted p-value of each term. See also Figure 8—source data 1 and **Figure 8—source data 2**  Enrichment results of the genes in the consensus module (colored ‘turquoise’)

Paper: PMC9005191 (part 8 of 167)
